Paper: PMC5706110
Gene lists read by software from the paper's tables and supplementary files (Rummagene). Names were converted to human gene symbols, whatever the organism studied; row order is not kept.

Column: v1.xml-Table_3-Associated_Gene
Genes (5): TUSC3 CSMD1 BTBD10 UTS2 DISP1
